Paper: PMC9247124
Source: Rummagene, which extracts columns of genes from supplementary tables. Genes are given as human symbols even where the study used another organism, and not in the table's order.

Column: 43188_2022_Article_124.nxml--Time
Caption: to 300 characteristic genes per disease. There was a substantial gene overlap of approximately 1**4**  Genes identified as of highest probability to be associated with the development of cirrhosisA1BGBHLHE40CEBPBCYP26B1DUSP6
Genes (7): DUSP6, EGR1, HBB, LPL, PHGDH, PPP2R1B, S100A9

Column: 43188_2022_Article_124.nxml--29Days
Genes (8): ABCC2, ACLY, AGT, CSRP1, CYP27A1, IFIT1, IL13RA1, S100A9

Column: 43188_2022_Article_124.nxml--8_days
Genes (6): ABHD3, CROT, CSRP1, IP6K2, SLPI, SREBF1

Column: 43188_2022_Article_124.nxml--4_days
Genes (18): C1R, CYP26B1, CYP27A1, EGR1, GPNMB, KCNJ8, KDR, LAMC2, LPL, MGAT2, NARS1, NR3C1, NT5E, PHLDA1, POLR3G, SLC1A4, TARS1, WARS1

Column: 43188_2022_Article_124.nxml--1_day
Genes (5): A1BG, BHLHE40, CEBPB, CYP26B1, DUSP6

Column: 43188_2022_Article_124.nxml--9_h
Genes (5): CEBPB, CROT, EGR1, MID1IP1, RAB30

Column: 43188_2022_Article_124.nxml--6_h
Genes (5): ABHD3, CARS1, IFIT1, NQO1, USP18

Column: 43188_2022_Article_124.nxml--29_days
Genes (9): CSRP1, CYP27A1, EBP, GPNMB, HBB, LPL, NCALD, PPP2R1B, S100A9

Column: 43188_2022_Article_124.nxml--15_days
Genes (5): CROT, HBB, RAB30, SLC6A6, TM7SF2

Column: 43188_2022_124_MOESM1_ESM.xlsx-tableS1_cholestasis_network-Table_S1_Drug-induced_cholesatsis_network_scores
Caption: Supplementary Material 1
Genes (24): ACE2, AGT, AGTR2, ARNT, BHLHE40, BHLHE41, BMAL1, CLOCK, CSRP1, ENPEP, FOS, JUND, MACF1, NDUFS7, NPAS2, NQO1, NQO2, ODC1, POLDIP3, PRKAR2A, REL, REN, SLC16A10, STAT3

Column: 43188_2022_124_MOESM1_ESM.xlsx-tableS2_steatosis_network-Table_S2_Drug-induced_steatosis_network_scores
Caption: Supplementary Material 1
Genes (24): CCL11, CCL2, CCL5, CCR2, CXCL1, CXCL8, EZR, FGG, FOXO3, GCLC, GRB14, ICAM1, IL2RA, IL6, ITGAL, LTA4H, ME1, ME2, ME3, MSN, MST1R, REL, SGK1, WNK4

Column: 43188_2022_124_MOESM1_ESM.xlsx-tableS3_hepatitis_network-Table_S3_Drug-induced_hepatitis_network_scores
Caption: Supplementary Material 1
Genes (29): ACTBL2, APOM, AUNIP, CCNE2, CDC25A, CNN1, CSRP1, EBNA1BP2, ELL2, FLAD1, GLYR1, GYPA, GYPB, HMOX1, HNF4A, LPP, MTMR14, PDE4B, PLK4, PNO1, PPM1H, PPP2R1B, RAB30, RAB8A, SLC18B1, SLC6A6, TSR1, UCHL5, WDR77

Column: 43188_2022_124_MOESM1_ESM.xlsx-tableS4_cirrhosis_network-Table_S4_Drug-induced_cirrhosis_network_scores
Caption: Supplementary Material 1
Genes (27): ALOX5, ANKRD1, APOA4, APOA5, APOC2, BMAL1, CLOCK, CSF1, CSF1R, EGR1, GDF15, GLYAT, GPNMB, HSD11B2, HSPG2, LPL, MGAT2, NONO, NPAS2, NR1D1, PER1, POR, RARB, RARG, S100A9, SYN1, TIMELESS
